Paper: PMC10232663
Source: Rummagene, which extracts columns of genes from supplementary tables. Genes are given as human symbols even where the study used another organism, and not in the table's order.

Column: mmc1.docx-2-Identifier
Genes (5): ACADVL GAPDH GPX4 IFNG SLC7A11
